Paper: PMC7991105
Gene lists read by software from the paper's tables and supplementary files (Rummagene). Names were converted to human gene symbols, whatever the organism studied; row order is not kept.

Column: Table_1.DOCX-0-Gene
Caption: out with a final volume of 10 μL containing 200 nM of each primers (**Supplementary Table 1**)  Oligonucleotides used in the study  Click here for additional data file
Genes (8): RPL13, RPS16, PDCD1, CD28, CD274, RPL35, LAG3, PDCD1LG2
